Paper: PMC10901327
Source: Rummagene, which extracts columns of genes from supplementary tables. Genes are given as human symbols even where the study used another organism, and not in the table's order.

Column: pone.0298629.s001.xlsx-S2_Table-Unnamed_1; pone.0298629.s001.xlsx-S15_Table-Table_S15_Statistical_power_estimates_for_drug_targets-mediated_lipid_MR_analyses; pone.0298629.s001.xlsx-S21_Table-Table_S21_Results_of_positive_control_analysis; pone.0298629.s001.xlsx-S22_Table-Table_S22_Sensitivity_analysis_of_positive_control_analysis; pone.0298629.s001.xlsx-S23_Table-Table_S23_Sensitivity_analysis_of_MR_analysis_of_drug_targets-mediated_lipid; and 5 more
Genes (8): ABCA1, ANGPTL3, APOB, APOC3, HMGCR, LDLR, NPC1L1, PCSK9
